Gene lists read by software from the paper's tables and supplementary files (Rummagene). Names were converted to human gene symbols, whatever the organism studied; row order is not kept.

Genes (8): SLC2A1, VEGFA, PKM, SLC16A3, HIF1A, PFKFB3, LDHA, PPIA
Column: 41416_2023_2282_MOESM4_ESM.docx-0-Gene
Caption: Supplementary Table

Genes (6): SLC16A3, SLC2A4RG, SLC1A5, SLC2A3, SLC2A4, SLC2A1
Column: 41416_2023_2282_MOESM2_ESM.xlsx-Glucose_lactate_glutam_carrier-Gene
Caption: their clustering is evident between the two PTC subtypes (Fig. 1a and Supplementary File **S1**)  Supplementary File 1

Genes (16): PKM, PC, PFKFB2, PDHA1, PFKFB3, LDHD, HK3, ENO3, GCK, HK1, PFKM, LDHA, LDHB, PFKFB1, ENO2, ALDOC
Column: 41416_2023_2282_MOESM2_ESM.xlsx-Glycolysis-Gene
Caption: their clustering is evident between the two PTC subtypes (Fig. 1a and Supplementary File **S1**)  Supplementary File 1

Genes (10): OGDH, PDHA1, SUCLG1, GLS2, MDH2, ALDH4A1, DDO, GLS, GOT1, PC
Column: 41416_2023_2282_MOESM2_ESM.xlsx-TCA_cycle-Gene
Caption: their clustering is evident between the two PTC subtypes (Fig. 1a and Supplementary File **S1**)  Supplementary File 1

Genes (15): ATP4A, CYC1, COX5B, ATP12A, ATP6V0D2, NDUFA2, COX8A, ATP6V1B1, NDUFA8, TCIRG1, NDUFV3, COX6C, NDUFC2, UQCRQ, COXFA4L2
Column: 41416_2023_2282_MOESM2_ESM.xlsx-OXPHOS-Gene
Caption: their clustering is evident between the two PTC subtypes (Fig. 1a and Supplementary File **S1**)  Supplementary File 1

Genes (101): CDO1, NSD2, KYNU, GOT1, AMDHD1, AOX1, GATM, GCAT, INMT, CYP1B1, ASPA, HSD17B10, ENO2, TPO, CKM, ALDH3B2, ALDH3B1, ALDH9A1, DMGDH, ASRGL1, IDO2, MAT1A, FTCD, CYP1A1, GFPT2, PRODH, MDH2, EHHADH, BBOX1, ARG2, CYP1A2, BCKDHB, IDO1, DBT, ALDH3A1, OXCT2, PSPH, IVD, PSAT1, ALDOB, DBH, PKM, PAH, AANAT, PRPS1, PFKM, ODC1, PRPS2, GLS2, GNMT, TH, HPD, ACADS, ENO3, ALDH2, CKB, HGD, CNDP1, ALDH1A3, GPT, PLOD1, ABAT, HAAO, ACAD8, ALDOC, CTH, NOS1, SAT2, BCAT2, GLDC, MCCC2, TPH1, NAGS, ACAT1, BCAT1, DDO, ALDH1B1, AACS, LDHA, IL4I1, ALDH6A1, DNMT3B, ADH1B, TKT, AOC2, DCT, LDHB, SETMAR, GAMT, MAOA, MAOB, AGMAT, LDHC, TDO2, GLS, PC, HADHB, AOC1, KMT5A, MAT2A, ALDH4A1
Column: 41416_2023_2282_MOESM2_ESM.xlsx-AA_metabolism-Gene
Caption: their clustering is evident between the two PTC subtypes (Fig. 1a and Supplementary File **S1**)  Supplementary File 1

Genes (78): DGKI, LPL, CYP21A2, GPD1, JMJD7-PLA2G4B, CYP11A1, HSD3B7, ACAT1, UGT8, ASAH2, SLC25A20, SLC27A5, PLPP3, PLA2G4F, ADH1B, AKR1B10, LCLAT1, AKR1C3, PLA2G3, PLPP2, ALDH1B1, UGCG, ACHE, PLA2G4B, HSD17B4, DGKA, HSD11B1, ACOT7, CHKA, AKR1C2, ACOX2, SULT2B1, CHPT1, ECI1, MSMO1, DGKG, AMACR, PLD1, DEGS2, LIPG, SCD, ELOVL2, DGKH, AGPAT4, SGMS1, SGMS2, OXCT2, HADHB, TM7SF2, SOAT2, HSD11B2, FADS2, ACSL5, ACADS, ALDH9A1, EHHADH, CYP27B1, DGAT2, ACSL4, ALDH2, CYP19A1, ACSL1, SQLE, PLA2G2A, LIPC, LIPA, PLPP1, PLA2G2E, PLA2G2D, NEU4, ACSL6, ETNK2, PLA2G4A, CPT1A, CYP17A1, ACACB, GPAM, BDH1
Column: 41416_2023_2282_MOESM2_ESM.xlsx-Lipid_metabolism-Gene
Caption: their clustering is evident between the two PTC subtypes (Fig. 1a and Supplementary File **S1**)  Supplementary File 1

Genes (43): ENPP3, AK7, NPR1, ATIC, ENPP1, NT5M, PDE4D, ADCY1, FHIT, PDE2A, PDE10A, ENTPD8, XDH, PDE7B, ADCY2, AK4, ENTPD2, PKM, GUCY1A2, PDE1B, PDE9A, PDE8B, PRPS2, PDE6G, PDE1C, ADCY8, PDE11A, PDE4C, PDE5A, PDE4A, ADCY9, AMPD1, PDE3B, NME4, PDE4B, PAPSS1, ADCY7, NT5E, ADCY5, RRM2, PRUNE1, PRPS1, PNP
Column: 41416_2023_2282_MOESM2_ESM.xlsx-Purine_metabolism-Gene
Caption: their clustering is evident between the two PTC subtypes (Fig. 1a and Supplementary File **S1**)  Supplementary File 1

Genes (13): ENPP1, UPP2, PNP, TYMP, RRM2, NT5M, ENPP3, DPYS, NT5E, CMPK2, ENTPD8, UPP1, NME4
Column: 41416_2023_2282_MOESM2_ESM.xlsx-Pyrimidine_metabolism-Gene
Caption: their clustering is evident between the two PTC subtypes (Fig. 1a and Supplementary File **S1**)  Supplementary File 1

Genes (73): DEGS2, ENPP3, DGAT2, SCD, BCAT1, ALDH4A1, BDH1, PLA2G4F, PSPH, PSAT1, LIPG, PDE5A, IL4I1, ASRGL1, TCIRG1, UGT8, ACADS, ENO3, PAPSS1, ATP4A, PFKM, OXCT2, CYP1B1, GATM, ATIC, ALDH3B1, ACAT1, ADCY7, PDE9A, PLA2G4A, DGKH, CDO1, ACOX2, NT5E, ACOT7, MCCC2, UGCG, CYP27B1, TPO, HGD, ALDH6A1, MSMO1, ADCY1, SLC25A20, ALDH2, PFKFB3, LDHD, MDH2, NPR1, OGDH, ACACB, GLDC, UPP2, PKM, AKR1C3, HSD17B4, PRUNE1, PFKFB2, INMT, GLS, ELOVL2, GPAM, COX8A, PNP, KMT5A, HK3, PDE7B, ACSL5, UPP1, ABAT, ADCY9, CKB, IVD
Column: 41416_2023_2282_MOESM2_ESM.xlsx-Validation_in_Costa_et_al_2015-Flagged_genes_validated_in_Costa_et_al_2015_datasets
Caption: their clustering is evident between the two PTC subtypes (Fig. 1a and Supplementary File **S1**)  Supplementary File 1

Genes (144): PSPH, ADCY1, SLC2A4, ALOX5, ST3GAL6, TPMT, FUT8, B3GNT6, B3GNT5, DGKG, GOT1, FHIT, PDE4A, COXFA4L2, NT5E, UGCG, CDO1, COX8A, GALNT6, PIK3CD, RRM2, SLC16A6, PDE3B, NPR1, PDE8B, CMPK2, DGAT2, CTH, GLCE, DHDH, WARS1, HS6ST3, SGMS2, HADHB, AMDHD1, BDH1, SEPHS2, GGCT, ABO, ACHE, LDHB, OGDH, CHST1, DGKI, DGKH, OPLAH, NDUFA2, SETMAR, FUT2, HS3ST1, GALNT7, ASRGL1, PLCD3, CSGALNACT2, CD38, ACOT7, GALNT9, ALDH2, MCCC2, ALDH6A1, POLR2F, IVD, TBXAS1, GFPT2, ATP5PF, PLCD1, ACSL1, SGMS1, QPRT, AANAT, ALG14, SLC33A1, CYP26A1, PC, INPP4A, SLC16A3, ADCY9, SPR, HSD17B4, PDE9A, CYP46A1, SLC1A7, HK1, AACS, CSGALNACT1, BCAT2, AK7, LIPA, PDE2A, HMOX1, HSD3B7, SLC1A1, ACADS, CKB, SULT2B1, POLR3B, DEGS2, SUCLG1, DBT, LIPG, ACAD8, JMJD7-PLA2G4B, ACAT1, SAT2, PIK3CA, PFKFB3, CYP1B1, ALDH4A1, TKT, NDUFA8, HPSE, SLC2A8, MGAT5B, ENPP1, DHRS3, INPP5A, LCLAT1, CYP26B1, NEU4, EPHX1, TPO, ALDH3B2, CYP1A1, ALOX15, PAPSS1, ALDH9A1, ALDH3B1, PFKM, CHST2, SLC16A10, UPP1, GALNT10, PAFAH1B3, NT5M, PLCE1, CHKA, MVD, PIK3CG, NDUFC2, IL4I1, PDE4D, UAP1, HSD11B2, MGAT4B
Column: 41416_2023_2282_MOESM3_ESM.xlsx-Differentially_methylated-Gene
Caption: (i.e., 144 genes, of which 48 hyper- and 96 hypomethylated; Supplementary Files S1 and **S2**)  Supplementary File 2

Genes (27): ASRGL1, OPLAH, ACSL1, DBT, PDE2A, ADCY9, HADHB, GALNT9, OGDH, CHKA, COXFA4L2, MGAT5B, QPRT, SLC2A8, NEU4, AMDHD1, DGKG, TPO, NPR1, HS6ST3, NDUFA8, ACHE, INPP5A, MVD, CYP1A1, DEGS2, ABO
Column: 41416_2023_2282_MOESM3_ESM.xlsx-Cluster_1_hyper_down-AACS
Caption: (i.e., 144 genes, of which 48 hyper- and 96 hypomethylated; Supplementary Files S1 and **S2**)  Supplementary File 2

Genes (19): CD38, ALDH3B2, SLC16A3, MGAT4B, HS3ST1, PDE9A, PIK3CG, PAPSS1, PAFAH1B3, DHRS3, PIK3CD, PC, FUT2, PLCD3, ALDH3B1, DGKH, DHDH, GFPT2, SLC1A7
Column: 41416_2023_2282_MOESM3_ESM.xlsx-Cluster_2_hyper_up-ACOT7
Caption: (i.e., 144 genes, of which 48 hyper- and 96 hypomethylated; Supplementary Files S1 and **S2**)  Supplementary File 2

Genes (36): B3GNT6, RRM2, GLCE, GALNT7, CYP1B1, INPP4A, WARS1, HPSE, IL4I1, B3GNT5, LIPA, NT5E, HSD3B7, CMPK2, CHST1, SULT2B1, ALOX5, PFKFB3, SGMS1, CDO1, TBXAS1, GGCT, HMOX1, CYP26A1, SGMS2, CSGALNACT2, FUT8, UGCG, PDE3B, CHST2, PLCD1, UAP1, GALNT6, POLR2F, UPP1, PIK3CA
Column: 41416_2023_2282_MOESM3_ESM.xlsx-Cluster_3_hypo_up-ALOX15
Caption: (i.e., 144 genes, of which 48 hyper- and 96 hypomethylated; Supplementary Files S1 and **S2**)  Supplementary File 2

Genes (58): ACAD8, GALNT10, TKT, DGKI, ACAT1, COX8A, FHIT, PDE8B, DGAT2, SEPHS2, LIPG, NT5M, PLCE1, ST3GAL6, SPR, PDE4A, NDUFC2, NDUFA2, BCAT2, PDE4D, HSD17B4, HSD11B2, PSPH, EPHX1, LDHB, ACADS, CTH, SLC16A10, AK7, SETMAR, IVD, CKB, ALDH6A1, JMJD7-PLA2G4B, SLC33A1, ADCY1, TPMT, CYP46A1, ALG14, BDH1, SLC16A6, ALDH2, SLC2A4, GOT1, CSGALNACT1, HK1, CYP26B1, SLC1A1, SAT2, PFKM, LCLAT1, SUCLG1, POLR3B, MCCC2, ALDH4A1, ENPP1, ALDH9A1, ATP5PF
Column: 41416_2023_2282_MOESM3_ESM.xlsx-Cluster_4_hypo_down-AANAT
Caption: (i.e., 144 genes, of which 48 hyper- and 96 hypomethylated; Supplementary Files S1 and **S2**)  Supplementary File 2

Genes (7): HK1, PFKFB3, GCK, HK3, PFKM, PFKFB1, PFKFB2
Column: 41416_2023_Article_2282.pdf-3-Unnamed_17

Genes (8): UQCRQ, COX5B, COX6C, NDUFA2, ATP4A, CYC1, COXFA4L2, ATP6V1B1
Column: 41416_2023_Article_2282.pdf-13-Unnamed_0

Genes (12): GCK, PFKM, LDHA, SLC2A1, ENO3, SLC1A5, ALDOC, ALDH4A1, SLC2A4, PKM, LDHB, PFKFB2
Column: 41416_2023_Article_2282.pdf-16-GLS

Paper: PMC10338540
